Paper: PMC8122855
Source: Rummagene, which extracts columns of genes from supplementary tables. Genes are given as human symbols even where the study used another organism, and not in the table's order.

Column: ijms-22-04388.nxml--Subtype
Genes (7): APC KRAS BMPR1A PIK3CA TP53 SGSM3 BRAF
